Paper: PMC12132849
Source: Rummagene, which extracts columns of genes from supplementary tables. Genes are given as human symbols even where the study used another organism, and not in the table's order.

Column: JAH3-14-e037203-s001.pdf-1-Unnamed_1
Genes (38): ICA1L, AS3MT, PHACTR1, TCF21, BCAR1, MYO15A, RASGRF1, VAMP8, LYZL1, CNNM2, POC1B, APOB, CTSH, CYP17A1, APOE, SMAD3, SRGAP2, DAB2IP, SMARCA4, TAGLN2, FES, SF3A3, MAT2A, NT5C2, SH2D6, IGF2BP1, FURIN, GGCX, JCAD, TMEM41B, FHL3, ABO, MORF4L1, LIPA, GALNT4, SMG6, HNF1A, ABI2

Column: JAH3-14-e037203-s001.pdf-2-DYDC2
Genes (37): NEK9, MORN1, ARHGEF26, CFAP45, DMPK, TSPAN14, PLEKHH3, UTP11, IPO9, BCAR1, MAT2A, ENG, DYDC1, DMWD, HOXC4, LMOD1, HHIPL1, CFDP1, SAXO1, DYDC2, GALNT4, POC1B, SLC45A4, CCHCR1, TCF19, APEH, MAD2L1, SKI, DHX36, BMP1, SRGAP2, GIP, RRAGA, FES, KCNN3, COL4A1, FHL3

Column: JAH3-14-e037203-s001.pdf-3-Unnamed_1
Genes (45): APOE, HOXC4, IGF2BP1, CFAP45, SH2D6, SF3A3, ABI2, TCF21, ENG, BCAR1, TAGLN2, ICA1L, POC1B, ABO, HNF1A, SLC45A4, UTP11, CYP17A1, ARHGEF26, NEK9, MORF4L1, COL4A1, FES, TSPAN14, APEH, SMARCA4, DYDC2, FHL3, CFDP1, GALNT4, MYO15A, DAB2IP, JCAD, LMOD1, CNNM2, FURIN, DYDC1, LIPA, PLEKHH3, SRGAP2, NT5C2, APOB, BMP1, LYZL1, MAT2A

Column: JAH3-14-e037203-s001.pdf-4-RRAGA
Genes (52): RASGRF1, APOB, HOXC4, SMARCA4, CFAP45, DMPK, SMAD3, CCHCR1, PLEKHH3, SMG6, BCAR1, SAXO1, DYDC2, LYZL1, DHX36, GGCX, KCNN3, FURIN, VAMP8, ABI2, MYO15A, CTSH, CFDP1, HHIPL1, SF3A3, AS3MT, GIP, MORN1, UTP11, PHACTR1, SLC45A4, CNNM2, GALNT4, MAD2L1, SRGAP2, IPO9, TAGLN2, POC1B, BMP1, DMWD, FHL3, TMEM41B, TSPAN14, JCAD, LIPA, FES, SKI, MAT2A, IGF2BP1, DYDC1, MORF4L1, TCF19

Column: JAH3-14-e037203-s001.pdf-5-TARID
Genes (50): DYDC1, TAGLN2, TCF21, NEK9, APOE, DMWD, FES, COL4A1, CFDP1, APEH, MAD2L1, APOB, RASGRF1, SRGAP2, HHIPL1, SF3A3, VAMP8, SMG6, SAXO1, ABO, POC1B, TMEM41B, JCAD, HNF1A, ENG, CTSH, GALNT4, PLEKHH3, DHX36, MAT2A, SH2D6, CNNM2, BCAR1, LYZL1, ARHGEF26, DAB2IP, GGCX, SMARCA4, FHL3, IGF2BP1, LMOD1, RRAGA, DMPK, KCNN3, NT5C2, LIPA, CYP17A1, DYDC2, MORF4L1, ICA1L

Column: JAH3-14-e037203-s001.pdf-6-HHIPL1
Genes (17): FHL3, CCHCR1, APOB, JCAD, SRGAP2, TAGLN2, SMAD3, MORN1, TCF19, SLC45A4, GIP, PHACTR1, SKI, AS3MT, IPO9, VAMP8, LYZL1

Column: JAH3-14-e037203-s001.pdf-8-ENSG00000050820
Genes (48): HOXC4, SREBF1, CCDC97, VSIG8, SMARCA4, ACVR2A, CNPY2, TAF1A, B4GALT5, CTSK, SWAP70, ING1, SH2B3, FCHO1, VAMP8, NAGLU, HAUS6, IPO9, LIPA, UBXN2A, TAGLN2, LPL, TSPAN14, GID4, PVRIG, KCNK7, RPL13, PPP2R3A, B9D2, GPX1, TMEM150A, EIF6, UTP11, ILF3, MLH3, CNNM2, PAFAH2, NDST2, ZNF827, PSRC1, FES, EIF2B2, BMAL1, CFAP45, PSME3IP1, SF3A3, N4BP2L2, STAT2

Column: JAH3-14-e037203-s001.pdf-11-Unnamed_0; JAH3-14-e037203-s001.pdf-11-Unnamed_1; JAH3-14-e037203-s001.pdf-12-Unnamed_0; JAH3-14-e037203-s001.pdf-12-Unnamed_1
Genes (11): FABP2, GIP, TAGLN2, APOC3, MXRA7, APOB, APOF, MST1, IL6R, SWAP70, DHX58

Column: JAH3-14-e037203-s001.pdf-13-Unnamed_0
Genes (5): TAGLN2, DHX58, SWAP70, APOB, GIP
